Gene lists read by software from the paper's tables and supplementary files (Rummagene). Names were converted to human gene symbols, whatever the organism studied; row order is not kept.

Genes (381): ARPC1B VARS1 BSG IER2 RPS20 MFNG MYO9B ARIH1 APOA1 S100A8 PDGFC SERPINA1 RPL19 H2AC11 RHOT2 SEPTIN9 CCNI SLC25A37 H3C7 H4C2 RPL11 H4C4 RPL18 RPS24 PPBP RPL5 PCIF1 HNRNPA1L3 PF4V1 H4C11 JUP TXNRD1 H2BC5 FLT4 HLA-DPA1 H4C1 PHF14 H3C15 H1-4 CCL5 EIF3L PPP1R9B RPS29 CAGE1 RPS11 H2AC20 MYL9 PF4 TBL3 EIF1 RPS12 ANGPTL3 TMSB10 MTPN H3C10 STEAP1B THOC2 PTPRCAP HBA2 HBB LITAF RPS8 UBB H2AC14 GMFG RPLP0 KIF2A CD37 APOE H4C14 EML3 CSTB RPL10A RPL30 RPL10 MOB3A GP1BB FURIN NPTN H2AC7 PCNX1 GRAP2 OST4 OAZ1 VPS51 RAB4A PLEKHB2 DOCK6 FERMT3 CD74 RHOA CASKIN2 H3C4 ARHGEF1 RPS27A ETS1 COX4I1 CSNK1G3 SERF2 HNRNPH3 CST3 TYROBP NUCLEOLIN H3C11 ARL6IP5 RPL3 H4C8 SH3BGRL3 GABRG3 TMSB4X CACNA1E TUBB1 RPL39 CORO1A SRSF8 H1-2 H4C12 RBM10 EEF2 LTB TRAK2 TYW3 ARHGAP30 GNAS RPS23 ARHGDIB DDX6 PPP1CA RPS21 RPS5 RPL18A RPL32 NRGN RPL35 PPP3R1 PELP1 H2AC8 RPL41 TMEM140 RPS15 RPS13 PKD1 CTSB MBD2 RPL34 RPS9 RIPK1 MED13 EIF4G2 GNG11 RBM4B TXNIP SLC25A6 GABARAP PTGES3 RIOK3 H3C2 PFN1 NKG7 HLA-E RBM38 PPP6R1 CDC50A S100A4 GAPDH CHCHD3 NCK2 LARGE2 EFHD2 H3-3A ZFP36L2 B2M RABAC1 EML4 CLIC1 RPL27 CPT2 FLNA YWHAE CUL3 PCBP1 CFL1 DOCK9 LYZ RPL28 RPL31 ZC3HAV1 CSNK2B H2BC12 RPS3 RPL22 EEF1G JUND RPL12 GNAI2 PUF60 WRAP73 SSBP3 TGFBR2 RPLP2 USP9X RPS19 HNRNPA0 S100A9 NACA RPS3A RPL27A DAPK1 FTH1 TRA2B H4C6 TUBA4A ARHGAP24 MYH9 H4C13 DLGAP2 NSUN6 H2AC19 RPL37 RAB5A RPS2 H4C3 ALB MAP3K7CL PRX FGA TWF2 SAT1 PPIA COMMD6 H3-3B RPL23A ITM2B RPS6 NAA15 SEMA4C HNRNPM MRFAP1 TAGLN2 MKNK2 OGA JUNB HSF1 GABARAPL2 RPSA HSP90AA1 H2BC18 YBX1 CPEB4 MAPK3 PPP1R35 THUMPD1 HNRNPU CD52 JAK2 CCND3 MMD ANP32B RPL15 H4C15 NOP53 VIM PPDPF RPL37A ACTG1 H4C16 GPX1 PCNP H2AC18 B3GALT6 UBE2D2 RPS16 CAVIN2 EEF1A1 TPM3 IFITM2 PTMA TPT1 RPL29 H3C14 C5orf34 TUBA1B RBM15B HLA-DRA MKRN1 ADGB ANKRD13D MAX H1-5 RPS28 ACSL1 CALM1 RNF214 GDI1 RPL14 RPL36 PLEKHO1 H2BC11 RPS18 RPS15A PNRC1 HBA1 COTL1 WNK1 RPL6 TSC22D1 TIMM21 KLF2 RPL23 SERPINE1 DYRK2 HBM RAB13 SON VCL MYL6 ENSA CANX NPIPA1 NHSL2 RPLP1 MARCKSL1 FTL TCL1A NIBAN2 SRSF1 DDAH2 RPL8 TOP1 RPSA2 RPS4X ALDOA ACTB RPL13 H2AC6 RBFOX2 KHSRP RBM4 PCGF5 GRINA FXYD5 BOLA1 BTG1 SERP1 PABPC3 RPL13A YWHAB UBA52 PABPC1 APOB RGS18 DRAP1 RPS14 H4C5 SMARCA5 NUMA1 RPL7A HDAC1 CIRBP LCP1 CPN1 HNRNPD BASP1 CAPNS1 DAXX AKIRIN2 TGFB1 PIP4K2A FDPS SNX6 RPL4 TLE5 LUC7L3 H2BC21 RPL26 RBBP6 ODC1 KDM4C HSP90AB1 FAU HRG
Column: elife-60743-supp1.xlsx-MACS2_peaks_Genomic-Sense_strand_feature_name
Caption: Mapping rates for the DNase-treated plasma RNA datasets (n = 15) ranged from 82–96% (**Supplementary file 1**)  Comprehensive peak annotations and supporting data

Genes (92): RBM15 GEMIN5 XPO5 DHX30 BUD13 METAP2 PPIG DDX59 NCBP2 TARDBP PUM2 FUBP3 DDX6 PTBP1 SRSF7 PRPF8 CDC40 DDX24 FTO U2AF2 MTPAP SLBP DROSHA ILF3 FASTKD2 AARS1 NONO QKI FAM120A SAFB2 RO60 SRSF1 FMR1 XRN2 GNL3 EFTUD2 UCHL5 EIF4G2 PCBP2 DDX3X RPS11 NPM1 NKRF SLTM CSTF2T AGGF1 LIN28B SUB1 SBDS EIF3D FASTKD4 TRA2A KHSRP GPKOW ZNF622 NOL12 U2AF1 RBM22 TAF15 HNRNPM DKC1 UPF1 TIA1 XRCC6 SND1 IGF2BP2 SF3B4 KHDRBS1 ZRANB2 IGF2BP3 RPS5 HNRNPA1 YBX3 IGF2BP1 GTF2F1 AUH SUPV3L1 GRSF1 LSM11 SF3B1 GRWD1 CPSF6 HNRNPK SF3A3 SERBP1 HLTF LARP4 DDX55 LARP7 FXR2 PUS1 FKBP4
Column: elife-60743-supp1.xlsx-MACS2_peaks_Genomic-Sense_strand_RBP
Caption: Mapping rates for the DNase-treated plasma RNA datasets (n = 15) ranged from 82–96% (**Supplementary file 1**)  Comprehensive peak annotations and supporting data

Genes (99): MGST2 TTC7B CSF1R SH3D19 ZYG11B PRAM1 HBG1 DGKI HBB GPN3 RPS29 OXR1 EML4 SNRPN PDAP1 SNX32 HBE1 THSD4 HBG2 PIK3CB HBD SMOC1 HLA-B CAND2 BEST1 LRRC75A PIGK SLC35F2 PIN4 HBQ1 PARP10 DYNC2H1 CCSER1 TLE4 IL6ST TBCA BCAS4 CNTNAP5 GABRB3 PCNP TMSB4X PTPRG SEMA6A AGBL5 NUP210L STRADB C14orf39 ARL14EPL HBA2 JSRP1 H2AC21 DOCK7 HOOK2 WDPCP MAPKAPK2 C8orf76 NDUFC1 POLA1 TSPAN9 ZNF675 CRLF1 TMEM91 CYREN ATG10 IL18BP COLEC11 PPP1R12B ACSM3 CCDC30 DACH1 EPB41 CASP10 TAOK3 NKIRAS1 NUDCD3 PDXDC1 HBM HBA1 CNPY3-GNMT FTL HSF2BP ENO3 SV2C WDR41 MAP3K13 GAB1 UBXN11 WDR47 PBLD DIPK1A FASN CHFR STK16 DTWD2 TRABD2A DSE KIZ SLC24A4 INPP5E
Column: elife-60743-supp1.xlsx-MACS2_peaks_Genomic-Antisense_strand_feature_name
Caption: Mapping rates for the DNase-treated plasma RNA datasets (n = 15) ranged from 82–96% (**Supplementary file 1**)  Comprehensive peak annotations and supporting data

Genes (21): SRSF7 DDX3X UPF1 GRWD1 HNRNPC SFPQ SF3B4 SUGP2 FAM120A HNRNPM SND1 SLTM PUS1 QKI CSTF2T DDX24 YBX3 NONO DROSHA AARS1 PTBP1
Column: elife-60743-supp1.xlsx-MACS2_peaks_Genomic-Antisense_strand_RBP
Caption: Mapping rates for the DNase-treated plasma RNA datasets (n = 15) ranged from 82–96% (**Supplementary file 1**)  Comprehensive peak annotations and supporting data

Genes (109): DGCR8 EFTUD2 U2AF2 RPS11 EIF4G2 QKI DDX59 SMNDC1 RBM22 PPIG SERBP1 EWSR1 LARP7 FKBP4 NOL12 AUH HNRNPC GNL3 PTBP1 FAM120A HLTF GPKOW ZNF622 IGF2BP1 RBM15 AARS1 BUD13 PUM2 HNRNPM SF3B4 MTPAP SAFB2 DDX42 NONO KHDRBS1 XPO5 LIN28B NSUN2 AGGF1 NCBP2 PRPF8 CPSF6 TIA1 SF3A3 METAP2 UCHL5 RPS5 AKAP8L EIF3D CDC40 GEMIN5 SF3B1 ZRANB2 DDX3X ILF3 FXR2 HNRNPUL1 RO60 SUB1 SLBP HNRNPU SUGP2 FTO NKRF FUBP3 PUS1 YWHAG XRN2 YBX3 DDX24 GRSF1 GTF2F1 DHX30 SRSF1 PCBP2 CSTF2T U2AF1 FMR1 LSM11 TRA2A IGF2BP3 HNRNPA1 KHSRP SND1 CSTF2 HNRNPK FASTKD2 TARDBP SUPV3L1 GRWD1 DDX55 NPM1 XRCC6 FASTKD4 IGF2BP2 RBFOX2 BCCIP SLTM FXR1 LARP4 TAF15 DROSHA SRSF7 DDX6 SBDS SFPQ DKC1 PPIL4 UPF1
Column: elife-60743-supp1.xlsx-RBP_list-RBP_109
Caption: Mapping rates for the DNase-treated plasma RNA datasets (n = 15) ranged from 82–96% (**Supplementary file 1**)  Comprehensive peak annotations and supporting data

Genes (150): PPIL4 AKAP8L DDX55 MATR3 PTBP1 ZC3H8 SAFB2 FXR2 FUBP3 PABPC4 SAFB XRCC6 SLBP EXOSC5 TIAL1 HNRNPC SF3B4 NOLC1 PCBP2 CSTF2T METAP2 XRN2 RPS3 HNRNPL SRSF9 UPF1 PRPF8 AGGF1 XPO5 SLTM SUGP2 DDX52 RBFOX2 APOBEC3C LARP7 NOL12 PUM2 GRSF1 SDAD1 FUS TRA2A NCBP2 G3BP1 LSM11 SMNDC1 YBX3 POLR2G NSUN2 BCLAF1 WDR43 NONO PCBP1 RO60 EWSR1 ZC3H11A FKBP4 MTPAP EIF4G2 KHSRP FAM120A DROSHA SF3A3 PUS1 EFTUD2 CDC40 SUPV3L1 LIN28B SND1 KHDRBS1 DDX3X FXR1 DDX21 NKRF CPEB4 ABCF1 GRWD1 DDX51 SUB1 PHF6 U2AF1 SRSF7 FASTKD2 EIF3G UTP3 GEMIN5 RBM15 DDX59 SFPQ ZNF622 YWHAG UTP18 CSTF2 HLTF HNRNPM RBM22 RPS11 TAF15 STAU2 BUD13 NPM1 SBDS PPIG TIA1 GNL3 UCHL5 SERBP1 FMR1 NIP7 DDX42 DGCR8 IGF2BP1 ILF3 DDX24 DKC1 WRN FASTKD4 HNRNPA1 WDR3 ZNF800 U2AF2 BCCIP HNRNPK EIF3H RBM5 EIF3D PABPN1 GPKOW NIPBL SRSF1 ZRANB2 HNRNPUL1 AKAP1 PUM1 AATF HNRNPU LARP4 GTF2F1 SSB CPSF6 IGF2BP3 FTO DDX6 QKI DHX30 IGF2BP2 AQR SF3B1 PRPF4 AARS1 TARDBP
Column: elife-60743-supp1.xlsx-RBP_list-RBP_IDR_150
Caption: Mapping rates for the DNase-treated plasma RNA datasets (n = 15) ranged from 82–96% (**Supplementary file 1**)  Comprehensive peak annotations and supporting data

Genes (7): PIM3 TUFM HLA-B ATG9A LMNB2 PKD1 NELFE
Column: elife-60743-supp1.xlsx-miRNA_full-length_intron-Host_gene
Caption: Mapping rates for the DNase-treated plasma RNA datasets (n = 15) ranged from 82–96% (**Supplementary file 1**)  Comprehensive peak annotations and supporting data

Genes (42): ANKRD13D CIRBP DDAH2 FURIN WRAP73 RBM10 TUFM PCIF1 PUF60 SSBP3 PPP1R9B ARHGEF1 GDI1 HLA-B DOCK6 PKD1 FDPS PIM3 TWF2 MYO9B ATG9A H3-3B VARS1 FLT4 HSF1 NUMA1 TBL3 ARHGAP30 KHSRP GRINA RHOT2 EML3 NIBAN2 LARGE2 LMNB2 PPP1R35 JUP SEMA4C PPP6R1 CASKIN2 NELFE PRX
Column: elife-60743-supp1.xlsx-PhastCon_scores-Host_gene
Caption: Mapping rates for the DNase-treated plasma RNA datasets (n = 15) ranged from 82–96% (**Supplementary file 1**)  Comprehensive peak annotations and supporting data

Genes (21): GPX1 H3C7 H3C15 H2AC14 H2AC7 H3C4 H4C13 H2AC19 FTL H3C10 H1-4 H3C2 H2AC20 H4C4 H2AC8 H1-5 H4C11 H2BC12 H3C14 H1-2 H4C6
Column: elife-60743-supp1.xlsx-Rfam_results-Gene
Caption: Mapping rates for the DNase-treated plasma RNA datasets (n = 15) ranged from 82–96% (**Supplementary file 1**)  Comprehensive peak annotations and supporting data

Genes (245): RPL5 DDAH2 FDPS H3C14 RPL26 ANP32B RPS9 RPLP1 MKRN1 RPL27 PPP1R35 NBPF8 TRA2B UBB NUCLEOLIN RPL12 H2AC6 TLE5 HDAC1 H4C11 ACTB MTHFD1L PTPRCAP CD74 RPL27A S100A8 GNG11 MTPN RPS7 CST3 APOB HSPB1 NBPF9 HSF1 RPS6 SRSF8 AHNAK RPS8 PTMA H3C11 RPS18 H4C5 EEF2 RPS23 SLC4A1 SRSF1 RPL36 NCAPD2 TAGLN2 HNRNPH3 EIF4B NFAM1 RPL37 TMC8 RGS18 TMSB10 TMEM140 PFN1 SEC14L1 H4C4 RPS4X FTL STEAP1B RPL13 POTEF RPL31 RPL10A RBM38 FAU H3C10 TMSB4X RPS29 NACA EEF1A1 RPS3A MRAS H2BC5 HLA-B TRAK2 TPT1 B2M RPL38 RPL9 EEF1G PCBP1 H2AC20 RPL11 RPSA H2AC18 RPL28 H2BC12L PF4 RPS28 FTH1 CD52 AKIRIN2 PPP6R1 RPL4 RPL18A RPL34 ARHGAP30 RPL7 PNRC1 PDLIM1 RPL15 H1-4 NRGN HLA-E RPL13A LARGE2 ANP32A H4C13 H2AC13 H2BC21 RPS19 RPS20 EIF1 MYL9 NOP56 H3C15 RPS27 WNK1 PCIF1 H1-2 JUNB H2AC19 TUBB1 ZNF316 ITM2B RIMS2 RPL23 CPT2 RAC2 RPS27A RPL7A HNRNPA0 RPS11 RPL37A ALB GPX1 RPL6 UBC RPL17 RPS10 RPL24 H3C2 OST4 ILRUN HBA2 PPBP RPS14 RPS2 RNF19B SERF2 RPS15 ZFP36L2 CSNK1G3 TMEM80 MOB3A H2BC11 KLF2 GRAP2 H2BC12 RPL39 RPS26 B3GALT6 RPL14 H4C6 RPS3 RPS13 H4C16 H2AC21 YY1AP1 S100A9 H3-3B RPL3 H2AC8 RPL23A ZC3HAV1 RPL30 RPS5 H2AC14 ARHGEF1 WRAP73 RPS21 RPS16 PIP4K2A HBM RPL19 RPL32 GRINA RPL21 CAVIN2 RPS25 H4C3 ACTG1 RPL35 SH3BGRL3 ODC1 TMA7 ATP5F1E HRG RFLNB MYH9 RUVBL2 H4C15 HLA-DRA RPS15A RPLP2 SLC25A6 H2AC11 TXNIP RIOX1 GNAI2 RPL41 OAZ1 YBX1 H4C12 C5orf34 HBD RHOA HBA1 H4C2 RPLP0 GP1BB RHOT2 RPL18 PF4V1 MAP3K7CL MAST2 GAPDH CCL5 PABPC1 H4C8 RPS12 ESPN RPL10 MSN HBB TSC22D1 H3-3A FLT4 EML3 SON CORO1B
Column: elife-60743-supp1.xlsx-MACS2_peaks_Transcriptome-Host_gene
Caption: Mapping rates for the DNase-treated plasma RNA datasets (n = 15) ranged from 82–96% (**Supplementary file 1**)  Comprehensive peak annotations and supporting data

Genes (48): HLTF RBM22 TARDBP LSM11 GPKOW NCBP2 SND1 XRCC6 AARS1 GEMIN5 FASTKD2 RBFOX2 DKC1 SUB1 FAM120A FMR1 ZNF622 NPM1 IGF2BP2 DDX3X LARP4 SLTM SLBP DDX6 HNRNPK METAP2 YBX3 BUD13 LIN28B FASTKD4 EFTUD2 GRWD1 SRSF7 PTBP1 AKAP8L RO60 TRA2A DDX24 NOL12 DDX55 RPS11 LARP7 RBM15 SERBP1 DROSHA UPF1 QKI PPIG
Column: elife-60743-supp1.xlsx-MACS2_peaks_Transcriptome-RBP
Caption: Mapping rates for the DNase-treated plasma RNA datasets (n = 15) ranged from 82–96% (**Supplementary file 1**)  Comprehensive peak annotations and supporting data

Genes (7): CAGE1 TXNRD1 C5orf34 RBFOX2 ADGB CHCHD3 STEAP1B
Column: elife-60743-supp1.xlsx-Peaks_retrotransposed_mRNA-Sense_strand_feature_name
Caption: Mapping rates for the DNase-treated plasma RNA datasets (n = 15) ranged from 82–96% (**Supplementary file 1**)  Comprehensive peak annotations and supporting data

Genes (8): EEF1G TMSB4X RPL18A ACTB RPS3 EEF1A1 FTH1 RPL41
Column: elife-60743-supp1.xlsx-Peaks_retrotransposed_mRNA-retrotransposed_host_mRNA
Caption: Mapping rates for the DNase-treated plasma RNA datasets (n = 15) ranged from 82–96% (**Supplementary file 1**)  Comprehensive peak annotations and supporting data

Paper: PMC7518892
